Paper: PMC12869038 (part 1 of 2)
Source: Rummagene, which extracts columns of genes from supplementary tables. Genes are given as human symbols even where the study used another organism, and not in the table's order.

Column: mmc2.xlsx-Sheet7-Table_S7_PLS1-_set_with_significantly_negative_z_scores_derived_from_PLS_regression
Genes (2238): SUN2 KRTAP10-5 SECISBP2L CLPB NSUN4 VCF1 INPP5A CPLANE1 RUFY3 CCDC88A ZNF562 PRCC NOL12 TMLHE MRPL58 P2RY13 OSBPL10 QPRT TMEM11 TTN ACVR1B EMP3 ADNP2 RAPGEF5 ZNF33A ERO1B PRC1 PICK1 TIRAP MXD3 FIGNL1 CEP57L1 MICB GABARAPL2 FLCN VMO1 UBQLN1 ZNF594 THG1L SYT10 POP5 INHBB FAM131B VILL EHMT2 PTCHD4 HTR1F CIAO2B VWA3A ZC3H14 TCEAL3 IMPDH1 NENF LYLDT1 THNSL2 DECR2 ENTR1 STOX2 NHLRC3 B4GALT3 PML ZNF787 NIPBL MAST1 P4HB EIF2S2 ISCA2 POLR1D TP53AIP1 WWC3 TCAIM ATL2 NOS2 JMJD6 B4GALT6 ZNF397 VIPR2 PMPCA ZNF133 CHLSN SRGAP2B TPST2 JOSD1 SELENOO H3-4 FAM114A1 PHF1 DUSP9 FCER1G PDGFRB RBM38 MRPS18B UBAC1 ZNF273 FREM3 BACH2 RBM19 TRIT1 ZNF416 PRAMEF20 MRFAP1L1 LGALS8 EFHC1 ZFPL1 UTP15 ZNF267 KDR VWA5B2 PICALM LIPT1 PMPCB ZDHHC21 ANAPC15 NALCN HAUS4 B4GALT4 TAS2R20 UCP2 LANCL3 ASB4 TNFAIP6 FCGR3A SUPV3L1 CAMKMT RPRM NBN PPP6C IFI27L2 ZNF749 PSMD14 BICD2 ZNF480 MANBA AFTPH LPCAT4 RNF149 ILF2 PRDX5 ZC3HC1 ERBIN DDX1 DMRTA2 MIGA2 UXT MTRF1 PXN ELAVL4 HM13 GTF3C4 SLC17A4 CENPP PIK3R5 ATP1A1 HLA-C MRPL18 POMGNT1 CXCL16 SEMA4G WDR45B HS3ST2 PNPLA4 DMAP1 CHD2 TMEM230 PDE5A CFAP36 ASMTL PTPN21 APPBP2 CHST2 CCNC HNRNPUL2 ELMOD1 KMT2A RERE TMEM265 STX8 COPS7A MAT2A HEXB CEP104 NPPB UBE2G2 SRGAP2 DEPDC5 SPNS1 OPALIN YAE1 ARV1 GTF3C6 IRAK1 SSNA1 ATP6V1E2 CASP9 GSE1 LIPT2 ZDHHC5 ISLR2 LRRC58 TM6SF2 TLN1 ANO6 CYP3A43 ABCF2 MZF1 POLD4 AKR1C3 SKAP2 THSD7A QPCT SLC4A9 DLG1 TADA3 ATL1 WDTC1 SPR C1QTNF12 NRBF2 PIGZ PRPF38A PCYT2 CDK5RAP2 NOL3 TRMO PPP1R3F NONO BBS2 USP9Y AOC2 RAC2 PABPC4 WFIKKN2 SOX21 TRIM39 SERPINA6 NDUFA6 TMEM229A GJD3 DNAJC24 ATAD1 PDK2 SOX18 AZIN2 KIF13A SLC45A4 SMG7 CCDC125 GRM3 ATXN7 EDARADD AKAIN1 ITGAV SCGB1C1 WASL NUDT6 SPATA13 ZNF644 DNMBP TRMT10B EMC4 NME6 RPS7 MIF4GD ENO2 CFAP410 NEO1 NDUFS5 SGIP1 FBXO27 TSEN54 EIF1AX HSPB1 METAP1D IGLON5 SF3B4 BCL2L12 RSBN1 EIF3M CYSRT1 PHF2 ZNF567 KLHL29 DOCK9 PDE4A SLC8B1 PHACTR3 SATL1 VAT1L CDH1 MAP7 MRAP2 PRAF2 ETAA1 SLC39A6 USP37 NLRX1 TMEM106B TNNC1 PTRHD1 C12orf60 SF3A1 AGO2 MLNR SLC45A1 CCDC8 ZNF607 LYST CDH26 KIAA1217 PANK4 FBLIM1 COX20 S100Z SH3BP1 PRPF19 SLC25A27 STRIP1 G3BP1 RXYLT1 TACC3 B3GALT1 CACNA1A EGFL7 FGFBP3 XKR6 BBOF1 SPMIP6 OSCP1 OLFM4 CITED4 TAS2R10 SLC9A1 ST6GAL1 IKBIP TYW1B PRKCH ZNF547 CILP GLDC AQP1 USP19 NEU1 TAMALIN STARD13 WDR45 KCNH4 LRRFIP2 FGFRL1 CDADC1 IL11 SPOCK1 PRKN ZSWIM4 RELN POLR2E PDLIM7 DDX17 EHD1 DAZAP1 NFE2L2 THAP1 BLTP3B POLR2J KRTAP10-1 HVCN1 TDRKH FOS AASDH UTP25 INHA TMEM150B C2CD4D ZNF710 ZNF622 NBPF10 WHRN SLC16A1 ALKBH3 SLC6A16 DCUN1D3 EPHB2 PRICKLE1 METTL22 BFAR SPAG5 TIMM9 RAI1 RTCB XRCC4 LRRC45 FNBP4 KREMEN1 CLPSL1 GPC5 HTRA1 RNPS1 HOOK1 IVD MLLT10 AP3M2 DAAM1 RMC1 SUSD4 GATAD2A PSME3IP1 ENO3 RPS17 CHST11 H3C10 MGAT4A NDP FAM81A SLC8A3 DYNLT1 COMMD2 ZNF563 ZBED11 TSPAN1 BEAN1 TCFL5 DLST PTMA CAMK1G PHKG2 RAI14 CRLF1 PRXL2A ATIC RPS6KA3 NTNG1 ICA1L PKIB ZGRF1 KCNN1 ZFP69 SLC61A1 PRKAR2B CDS2 ING4 GABPB1 PAIP2B NDUFAF3 ZNF716 MYL9 UNC5C ACAA1 APOD GTF2IRD2 LIAS ZNF701 ALYREF RPL41 TRIAP1 P2RX4 GPR176 TEAD3 OGFOD3 EGLN3 FKBP8 BICC1 TCF15 MTX3 CHRNA4 BAZ2A HMGCS2 ABCB9 BLOC1S4 SURF6 RASSF1 ANKS3 ZBTB16 RSRP1 NUPR1 FBXL14 FBXO11 C8orf34 LATS2 CSKMT WNT7A FOXRED1 RAD51C CCDC138 SPINK8 SGK3 SIM2 NBPF1 DNAJC7 CLN8 INPPL1 ITGA11 MRPL36 NSMCE4A BACH1 SLC35G5 H3C6 MICALL1 TNFSF4 ZNF236 HLA-B ZNF800 FAM53B MCRS1 SRP68 ZNF189 RLIG1 TFIP11 PRLHR SLU7 ZG16B USO1 RXRB CSNK1G2 ZNF692 GABPA C10orf143 ASIP AKAP6 ADAMTS9 UQCRH ZIK1 NME9 MAPRE1 SKIC3 PSMD5 DRC4 EEF2 ADH5 FUCA2 PAWR IGF2BP3 P2RY6 OSBPL6 UPF3B SERPINI2 UNC13D MTHFSD ARVCF NAE1 RMND5A H3C3 MBD4 CLEC18B UMAD1 MROH7 TMEM266 FTSJ3 ZFHX2 INTS7 NUDT16 METTL5 TP53INP1 HLA-DPB1 ARAF PEX3 ZCCHC2 TIMM22 GPR139 SLC46A1 SCCPDH TMEM126B NKIRAS1 HSF1 CGNL1 PPP1R16B GLRX3 SCYL3 SLC66A3 LARS2 ARSB CYB5A GOLGA1 MTMR14 MAP1LC3B2 PCBP3 SENP2 PRSS23 RHPN2 PASK NDUFA3 TANK RTEL1 RDH12 SUPT3H FYCO1 COMMD6 SLC6A8 NEK7 KAT7 FSBP EPHB3 LRRC75B LYL1 FANCM NIP7 SARNP CARD19 ITPKB DNASE2 FNDC10 RTN4IP1 OLFML3 SFXN1 TAS2R14 PLS3 PPP3CC LPL ELF1 IL1RAP COX7B TRMT44 NCAPG2 LRRC2 SYNDIG1L XYLB ALDH6A1 BMPR2 CPEB1 ST3GAL5 CPVL BMP1 CIMAP1D POLI SNAPC1 SCNN1D ADAR DCAF1 DAPK1 ME1 LRRC63 LRRC34 UBE3A ATP2C2 SYN3 SYTL2 COG4 PMVK VNN2 C9orf85 REX1BD TCAF1 PDZRN4 MKNK2 DTWD2 NUDT15 CDC5L SRD5A1 FAM181B CLPP ENOSF1 MAMDC4 DISP1 STEAP3 RBFOX2 CGGBP1 CXCR3 CD14 FAM78A GTF2E2 SANBR ITGB1BP2 CBY1 PPARGC1B ADD2 RPS6KA4 IARS1 RAD51AP2 PHF6 SLC10A7 OR2AK2 LRIG2 FTCDNL1 NOM1 ARMCX3 RUSC1 ART3 BTNL9 ING3 ACBD7 MEIG1 TIMM13 NECAB1 SSBP1 ELOF1 CPSF1 ZNF174 NOSIP MYLK4 MIA3 TMEM100 CD58 ATPAF1 ZNF619 OSTM1 DNAJC6 H4C4 FEM1C CYB5R4 SYNCRIP ELF2 FOXP1 C11orf16 TNNC2 PIH1D2 MPZL1 EDIL3 ANO8 CORT NAPSA NNMT ETF1 FHIP2B ZCCHC9 COX10 TBX1 ATG10 PPFIA1 HLA-G PBRM1 TAC4 SLC39A1 RRAS TNFRSF14 C5orf15 RALB ZSCAN21 EFHB SCO1 TP53BP2 GNA14 SMYD2 SEC24A EIF2AK3 TSPAN2 STRADA HERPUD2 ABCB6 NDUFA8 PAXIP1 ORC6 TST ZDHHC22 ZNF212 WASF2 DDX52 RBMX2 POT1 CCT8 CA7 PABPC1L2A RFX1 TTI1 HMOX2 PEX5 NQO2 FBXO8 ADAM8 PCYOX1 KALRN CXXC5 NGLY1 TEX261 RSAD2 RNF38 ZBTB44 NCCRP1 CDIN1 RBM41 LEMD3 TP53I3 H4C1 USP32 GOLIM4 FBXL8 PLAAT1 GAS1 POLE3 FOSL2 ELP3 STK10 SORT1 TAF13 GALE BCLAF1 FAM50A MTF1 CSAG1 CDHR3 CYP7B1 ZNF333 S100A11 NUP93 SNX27 ZC2HC1C OAS1 EN2 RGS10 SEC13 HBB TLCD3B RALGAPB FEZ2 TET1 LIMK2 DCAF10 SLC7A1 TM9SF2 HSPA8 TTC17 SPTY2D1 GLRB CTSF DUT ZNF17 SOCS1 CBLN4 DNM2 CHML COL5A2 ZNF766 PCCB HTT ZC3H13 TRNP1 OXA1L ARAP3 ASRGL1 CAMLG PKD1 SRFBP1 PRB4 QTMAN EIF2S3B SLC39A10 ABHD10 XKR9 TNS3 ZNF260 VPS72 MFSD11 TSPAN6 CFAP20 GOLM2 PPOX HDDC3 CLDN15 BEST2 MACROD1 LYRM2 PAK5 UFC1 PCDHB2 RBMXL1 HSD11B2 TNFRSF4 ABCD4 ARSF FUT8 CLIC3 PAQR3 DZIP1 TSPAN14 UNC50 HPS1 KRTCAP2 SPSB2 RCAN1 ZNF358 SLC39A12 MRPS5 ZNF10 TOMM6 KLRC3 ARHGEF10 RBX1 RNF19B NAXD P3H4 NEK9 ARRDC3 NES SNAPC5 PRPS2 LAMA1 ZNF430 SNRPD3 ISL1 PDIA6 ZNF69 WAPL UNC5D AFG1L MFNG CCNI2 RWDD2B HACD3 ZNF280D LIFR JAG1 ZNF423 ZNF700 COPS4 ING1 LYZL1 KDM1A CDK2AP2 CEP128 FAM222B OTOS OAZ1 TMEM259 RPS6KA1 CACNG4 KDM4C IGBP1 EI24 DOCK10 NRBP2 TMBIM1 SOX2 DUSP6 KCNAB1 IPO4 CYP51A1 TCTN3 HECTD3 KANSL2 GPR75 PKM RETSAT CHURC1 LNX1 EIF3A BTBD3 TSC22D4 SENP6 SLC2A13 ANKRD34A ST13 FIGN FEN1 MDC1 HBA1 ZNF266 ARMC1 DNAI7 GLIS2 DOCK3 FNIP2 CELSR3 MARVELD1 C3orf62 ADAM15 FSTL5 RANGAP1 CAMK2B HLA-F GRAMD1A IGSF21 ZNF222 PTP4A1 FAM13A ODF2 IKZF4 OR6C76 SAA1 ZNF426 GLB1L HSD17B7 EIF4E ADARB2 SUPT4H1 COPS7B KANK2 SHC1 SLC25A33 SLC2A10 PERM1 WDHD1 BCL2L2 MRPS26 U2AF2 PDIK1L FMC1 SMYD4 DSTN CCL28 ACOT11 CDK14 SMG5 PSMG4 INO80E BIVM TTC21A BARX1 PANX3 PFKFB4 TRRAP HOMEZ WWOX FLI1 KIF17 VMA12 PTPN9 KDF1 PAFAH1B2 NLN HEXA DNMT3B ANXA1 TFDP2 CPOX CKB TRIM67 TSPO ZNF816 GNA12 EFEMP2 ZNF605 GPC6 SCRN3 NHERF2 RHPN1 ZKSCAN5 RAB9A CDON RIMS3 PACSIN3 SHARPIN PHYHIPL SQSTM1 DYNC1LI2 VAPA MAGEH1 TOR4A ZNF207 HS3ST4 CDH18 MUS81 MCC TCP11L1 STARD8 NARS1 SLC30A4 IFT46 NOB1 POLD3 MRPL21 SEC61G SPRY3 CNTN6 ARHGAP27 MRPL33 EIF3G RAD52 GPR39 ZNF582 CRH MON2 JARID2 NAGS RPL27 SYNC TUBB8 ZNF285 GOLGA2 MAPKAPK5 TMSB4X GK3 SLC35H1 TRIM3 HTR3B KRT10 TAS2R13 CCNYL1 EMC3 ANKRD35 CD209 APH1B FBXW7 RMDN3 TRPM3 TMEM229B GALNT3 KIFBP SPRY2 ZNF232 POLR3B NDUFB4 ANXA2 THRAP3 STX1B MRPS23 SIX3 CAVIN3 FADS2 HNRNPR POLR2I GAA S1PR1 GOLGA7 BCL7A ZFP14 HMGCLL1 CLP1 NDFIP2 KICS2 EXT2 HSPA12A PLN TET2 IMP3 SLC6A17 GNPTG ZSWIM9 HSPA1A COL16A1 TLCD4 DCAF5 RPL38 PEX11G TSC2 NPC2 YRDC SRGAP3 LYG1 CEND1 TMEM208 RXFP1 DPYSL2 IDS CREBZF FIZ1 ALAD AKAP19 ABLIM1 GSTA4 INPP5J MRFAP1 WDR26 DTYMK ENHO PARD6A KHDC1 KCNMB1 ST6GALNAC3 TRMT1L KPNA2 KIF6 KRTCAP3 ZC4H2 GPD1 GREB1 ANXA6 GALNT13 SNAP23 CACTIN MGAT4C FLT3LG PIK3C3 HSPD1 NAXE XRCC5 GSTP1 RPS18 NREP DRC8 COX11 NRG2 ANP32A B4GALT5 TRAF6 EPHA1 VPS41 RPL11 USP2 PPA2 SP9 GTPBP2 TTLL7 MDN1 IPO5 UBC SFT2D1 FAS COA7 SUFU RBCK1 PSD2 TCF12 HELQ CBX7 LIX1 ZNF334 TSSC4 HELZ ESM1 LRRCC1 AEBP1 YWHAG PNPLA7 GUCY1B1 ICOSLG PHF12 PIK3CA LSAMP KIAA0825 MPPED1 NETO2 PELO ZSWIM6 SETD3 FAM209A SYCE3 TIMM17B HDAC3 PARM1 MPZL3 TMEM121 FBXL12 METTL13 CDK9 ZNF546 NCKAP5 WNK2 TMEM114 CHMP5 HACD1 SPRED3 CFAP184 BRD2 MYO1B HINT3 BET1 LIN9 ETHE1 ZNF18 LYSMD3 TMEM179B CHST5 AIFM1 SF3B5 TGFBRAP1 DNAJA3 MXD1 CSGALNACT2 RPA2 SLC7A5 CCDC15 H2BC9 SOWAHC SLC16A14 POU6F1 TMEM74B ABCD2 FADS3 TTC39C IL17RD RNF34 ORMDL1 ATP11B GAPVD1 NLRP11 TRIM25 SNX18 CLIP2 HK1 ENTPD4 SMC3 ANO5 MBTPS2 EIF3F PIEZO1 RNASE6 PTBP2 CARD10 FBLN5 TRA2A TRPM7 GZMH HOMER3 RBM7 HSPB9 SLC6A7 CMTM3 BAZ2B PPP2R2A EIF2AK4 DNPEP RCC2 MTFR1L PPP1R18 SLC25A1 DAAM2 ACO1 COL6A2 SGCD CRYBB3 SRPX DLK1 ACTG2 TBC1D20 BBS10 CEP192 PPP1R14B TTLL4 SLC25A28 KYAT1 URI1 PDIA4 SLC40A1 STAT5B NDNF CD248 ZNF254 ZNF12 BCL2L13 RNF217 MCHR2 STOM RARS2 XPR1 GREM1 VIP CWC22 UQCC1 CAD PLAGL1 APLP1 CACNB4 LMBR1 RPL10 PPP2R5B TNS2 ANKRD49 USP30 EXOSC8 SCARB2 FXYD5 DET1 POP4 EIF4H NOS3 IGLL1 PANK3 THOC1 NFS1 IBA57 EXD3 SMIM14 MCM6 SYT4 DGKI SH3PXD2B SLC16A5 ABLIM2 CXCL12 GOLPH3L SLC35F5 ITPR1 KRT18 TCHP DDX46 SLC25A19 CNIH1 HADHB YME1L1 DUSP23 PRPF6 HSPA9 SMAD5 ZNF420 CASP2 WDR83OS LOXL3 FSAF1 TSPAN12 PTGDS SPATA7 MTLN SLC49A4 PRRX2 PHLPP1 MICA EXOC8 TAF5 ABCB1 AGA SBF1 APOL1 STBD1 PDE4C LRRC4 LMOD1 PLAAT4 ENKD1 PLCH1 GALR1 KRTAP12-1 ACADM MRPL53 ANXA2R PIKFYVE SARM1 ZNF568 ASCC1 TGFBR2 ZNF571 NEURL2 SLC35C1 SLC6A19 MGAT1 PIWIL4 DYNLT3 TNFRSF11A DHFR CERS5 LRP10 BBS1 PRR14 NELFA GNPAT CRTC3 SLCO2B1 ARFGAP2 ZNF783 WWTR1 TXLNA NUDCD3 MRPS7 NDUFS2 TRAPPC4 LIAT1 TMEM176B BRICD5 ANKRD9 ZNF484 PPP2R1A SEPSECS ADCYAP1 BOP1 ASTE1 SLC4A4 MRM2 KRTAP10-10 TM9SF4 RPS27A TFRC PSMC2 HPDL ITGB3BP HNRNPK TRAF3 CCDC181 SPRTN ATXN1 KCNIP2 NAPRT ZNF500 SELENOS TEKT5 RAD18 UTS2R SLC35E4 ZBTB3 TMEM171 LSM2 PSPC1 ADARB1 CNPY3 SNX30 KLC2 PTPN23 HCRT HMCES C17orf100 GYG1 SELENOK TRIM35 TRIM11 DRC2 MYO6 PPCDC ADAMTS7 DXO GNG7 THAP2 PRR22 BCAS3 FBXW4 GLI4 PDXDC1 ACTBL2 BPGM ZNF302 TXN2 DYNLT2 INPP5E COX15 ATF6B SAPCD2 FZD4 PKN2 NOL11 MGST3 ZNF718 CTBS GADD45G SESN2 LAYN CALR ZNF813 TRPV2 CINP RPL5 TWF2 DDX27 TMEM131 ZNF317 FGF12 YIPF6 TMEM62 WDR3 ATF7 AARS1 TAOK1 CXCR4 TEFM NR0B1 MLX ZNF217 GSTM2 SUCLG1 KCNS2 RASD1 USP48 TIMM29 GAL3ST4 ABCG4 CNBP ACSS1 SLC25A16 ZNF256 RBBP5 CLASP2 MAD2L2 ENG ARHGAP12 ZNF253 PPM1K NCAPD3 F13A1 KCNK1 PLEKHH2 MAP2K6 TLNRD1 PIPOX ANAPC10 DAD1 PDLIM5 SPATA2 TUSC1 SNX17 DYNLRB2 TXNDC17 UFD1 CAPG TMEM132A SELENOM NSUN3 BIRC6 PGAM2 NPAS2 MED12 TTC32 MYO5C PLEKHA7 SLC29A1 ANKRD45 NACAD SCN4A IGFALS DNAJC16 RPS6KA6 SGK1 ITGA7 HEMK1 WDR11 ANGPT2 ZFP91 THEMIS PNRC1 TAS2R60 EBNA1BP2 C3AR1 MIMS1 FRMD8 REST MPST SDC2 CENPF MRI1 S100A14 LGR6 RBIS SNRNP40 ICE2 DYNLRB1 KBTBD4 SMNDC1 ITGA2B GPATCH1 EDC3 C2CD3 ZNF875 FAM217B ZNF786 ATP8B1 BYSL ECPAS GPBP1 SRRM1 LATS1 UBP1 COG5 BCCIP UCKL1 FZD3 ARMCX4 LTAP1 RPUSD2 ROR1 YTHDC1 MEIS2 ADRA2A GRPR MAPDA APEH XPO5 CDK7 PYM1 HSD17B10 KLF13 ZBTB24 ECHDC1 RPL29 RFX5 NR2F6 ANKRD2 ISCA1 SYT11 PTEN GUSB PURB ZNF304 IL17RB SPSB3 CYP2W1 ZNF34 ODR4 DHCR24 SLC67A1 ADGRF5 FUNDC1 KCNJ5 RBAK GALK1 FAH ACTA2 TIMM10 BUD23 MKRN2 UBE2G1 SOX12 IMPA1 CAPRIN2 NDUFC1 LGI1 ZKSCAN4 WDFY1 TTC14 MGME1 CWC25 B2M MPIG6B PCCA C3orf38 CEP152 PTPN11 SEC62 DUSP12 FAM13B TBXT SLC25A29 DNMT1 KLF15 PPP2R2C HMG20B ACVR1C CASC3 CCT8L2 PLP2 RIT1 ORC2 SMIM19 PLEKHJ1 EIF4A2 ZNF25 LNP1 NRM PARP11 CKS2 PNP ADSS2 KGD4 CDIP1 AMMECR1L SCLT1 IKZF5 DTX1 DDX6 KIAA0232 BCL2A1 ARHGEF25 NCKIPSD PABIR2 SLC25A38 NIPAL2 FNDC11 RPS11 AHCYL1 ZBBX LRCH3 VASP EMC10 GOPC UCP3 TNIP2 MMGT1 FAM3A HCFC2 BMPR1B ZFYVE28 IGFBP3 RTN3 PLA1A TUBB4A C5orf58 SUMO1 XPC USE1 SRPK1 PLOD1 ANKRD24 NSMCE2 SDS RPL35 HPS5 CYP4Z1 DNAJC1 CABP1 METTL17 HTR5A SAMD4B FKBP14 NKAP DTX3 ORAI3 TENT4A WLS FKBP15 ACO2 EEF1AKMT1 CD38 DDX47 IRF7 UTRN PPP1R11 SLC24A5 TJP2 PRR29 ZNF84 ARHGAP21 DYNC2H1 PELP1 P2RY1 SGSM3 PPP1R15A APRT MAB21L2 EIF2A PRSS27 SIRT7 RAB30 UQCRC1 UTP6 BRPF1 CHP1 TMF1 PCTP MPHOSPH10 FAM153A UQCC2 KIF2A CCDC186 TMPO PARVB ZNF736 DNAJB14 CDKN2C DTNBP1 SOCS6 GABRG3 CDC34 ELOB UBAP1 FEM1B ACTR3 CLK1 RABGGTA CELSR2 COMP ATXN2 IFI44L FN3KRP RFPL3 LCP1 DFFA TRIM66 TCEAL6 DPT KCNQ1 RSPH14 COMMD8 ARPC4 RNF145 SLC35G3 CLPS SGO2 SNRNP48 TMEM147 BTBD7 OMG MCM2 CTTNBP2 TMEM117 SNX4 COL10A1 BCL2 SCYL1 NDST1 ZNF396 GPR6 RINT1 CTNS PNPO GLCCI1 MRPL1 CRY1 ATG16L2 STX17 LRR1 SEMG2 LARGE2 GMPPB ABCA1 VPS4B CSTF3 PFDN2 APLNR OR5L2 PPP1R17 NKX2-8 SNX5 PBDC1 HDAC9 BEX5 RMND1 ARHGEF12 UBQLN4 EPHX3 USP15 DCX TMEM187 RNF144A NDUFV1 DYNC2I1 CLIC1 CEACAM1 EFEMP1 ZFP69B DTD2 AMMECR1 PEG3 LYAR TPRG1L NUDT1 PCGF2 RPL6 NPPC TRAF1 MSRB1 LNPK MRPL34 POLDIP2 SF3A2 SUGP2 SLC25A20 KPNA5 KCTD13 TP53TG3D MAP4K5 PLCXD1 KATNBL1 STEEP1 RASSF5 DHH CYRIB GNG3 TMEM69 RFWD3 DHX36 GZMB MPND ACLY MRPL16 THOP1 POLD1 PAFAH2 TNKS GRPEL2 ARHGAP44 NDUFB5 NDUFB2 PEMT LARP4B S1PR2 STX6 PECAM1 DHFR2 HIF3A VASN PGM3 PHF19 B3GLCT SELENOF SLC18B1 RPS4Y2 KCNH2 TUBGCP2 GINS3 ZNF564 MLXIPL GPLD1 TMEM179 ENTPD5 NPL SLFN5 UBN2 COLEC12 OR2M7 CDC42EP3 HECW1 DNAAF9 ALKBH8 TBC1D1 TMEM203 AKIRIN1 SNX12 PIR THSD4 URGCP MSN KRTAP19-8 ABCA5 TAGLN2 MED17 PRPF8 VCL SRSF5 WDFY3 ZNF704 SPRYD3 ATP6V0A1 NUP42 NIPA2 CCDC12 RIGI POPDC2 KBTBD2 RTCA RANBP10 SMS DNAJB1 PAN3 NUP35 ZBTB26 IRS1 MTCL2 LIMA1 GTF2F1 FASTKD4 MRGPRD SPMIP5 SNX29 BAG4 MBNL3 ANAPC16 VAPB NXT1 DHRS7B RCSD1 CDA APBB1 DCAF8 ACAT1 CTNNBL1 MMP28 SOD2 CEP126 SLC6A6 CIAO2A RFC4 AKR1A1 SCRG1 EPAS1 ARL2 TEP1 CEP19 MYG1 MIPOL1 ZMYND15 MSRB2 PCM1 GALNT7 SPATA20 ATXN7L1 HDHD2 PRTG FANCB NAA16 THADA PRKAB2 MAF1 MYH14 COX5B C12orf76 SUPT16H CCNT2 ZNF14 WDR62 UPF1 ABHD3 SENP1 CDKN3 GJA8 AGBL5 TMEM151A MICAL1 ZNF182 PCNX3 PYROXD2 CAP1 PPIP5K2 ZNF226 TRMT61A IL32 PNMA6A NCBP3 EPSTI1 ADAMTS14 PSENEN STT3A UNC5A CAPZA2 TBCK CFAP418 CTSC GHITM EPC1 RIMKLB SPAG8 TBC1D10B GALNT11 BAD MGLL TSPO2 KCNK3 FLT4 OXSM MAOA HIPK2 SOHLH1 SIL1 THYN1 SEMA3C PDIA3 SLCO3A1 COPA FXR2 SEMA3G UQCRC2 PRDX3 HOOK2 ACSF2 CENPV MED27 CCM2L RCN3 EML4 GPRASP1 NUP155 SDE2 ADCK2 BAG2 BRWD3 HABP4 SMARCA2 PATJ MARCO DENND4B AURKAIP1 FAM117B SLC35B3 SH3D19 KSR1 TPR WDR83 CNOT8 SLC27A4 CYCS GLRX EVPL PVRIG DCTN6 LTC4S ZNF555 LSG1 NEURL3 MORN5 PLA2G12B DLAT DIRAS1 ATP9B AARS2 STYX LIF MAPK13 TTC19 CSRP2 RABGEF1 ANO2 DDX3X NPLOC4 BUB3 NUP205 ABCF1 CHRNA6 RIC3 GNRH1 ARFIP1 TIMM8A PDE10A TDG DHX15 ATF5 IKBKG LSM12 ARHGAP29 SATB2 RIBC1 CNTNAP5 WDR48 OSTN HOXB13 INAFM1 ACSL6 LYSMD1 PRKCA ABCA10 PRSS3 ECE1 MYOM2 RANBP2 URAD LHX1 MAPK4 MIOS ZNF146 HSPA4L UBA2 FAM91A1 CENPT PCNP TH CWC15 GORASP2 REEP2 DTX3L DDX31 EFCC1 TMSB15A FAM167B CATSPERQ GXYLT2 ZFP28 IFI35 SF3B2 CNTNAP1 PSMD2 KCNQ5 RHBDD1 RIPPLY2 PRCP ACRBP MRPL42 TMEM192 TIGD2 DESI1 PPBP APBB3 IPO7 ZFAND1 RWDD2A ZNF16 PLPP6 ZNF319 FBXW2 APOM PER1 PITPNC1 ATPSCKMT GOLPH3 DNAAF2 DLK2 TLCD2 QNG1 LCE2C HAUS2

Column: mmc2.xlsx-Sheet10-Table_S10_Genes_mapped_to_candidate_SNPs_shared_between_AD_and_GLU
Genes (93): ATG13 THADA ACP2 NDUFAF6 PLEKHH2 LRRC37A ACE RSPH6A PLEKHM1 KANSL1 CRHR1 NR1H3 EFCAB13 RAPSN RELB ZNF296 PTPMT1 TBKBP1 WNT3 FNBP4 FIGNL1 CBLC GEMIN7 SNRPD2 CKAP5 MTF2 NSF DR1 MBNL1 NUP160 DHRS3 GIPR ITGB3 BABAM2 SLC39A13 SPI1 ARHGAP1 LRRC37A2 PSMC3 SPPL2C DDC CCDC18 MTCH2 SIX5 BCL3 KPNB1 ARL17A MARK4 FAM180B DMWD PTPRJ CSTPP1 JAZF1 TRAPPC6A APOE EML2 QPCTL NKPD1 ARL17B MADD SYMPK TOMM40 FBXO46 C1QTNF4 DMPK APOC1 TMED5 CCNE2 CELF1 MYBPC3 MRPL33 DDB2 FOXA3 MAPT RBKS PPP1R37 LRP4 KBTBD4 F2 STH TP53INP1 AGBL2 BLOC1S3 AMBRA1 NPEPPS MEIOSIN ZFP36L2 INTS8 ARHGAP27 BCAM NDUFS3 IKZF1 OR4S1

Column: mmc2.xlsx-Sheet10-Unnamed_1
Genes (92): ATG13 CCDC18 ACE SPPL2C TOMM40 FIGNL1 MRPL33 INTS8 TBKBP1 RSPH6A ARHGAP27 RBKS DHRS3 CCNE2 LRP4 RAPSN NUP160 CRHR1 OR4S1 KPNB1 QPCTL CKAP5 GIPR SYMPK DDC NSF ARL17B PLEKHH2 AMBRA1 MYBPC3 FOXA3 DR1 BLOC1S3 TP53INP1 TMED5 THADA CSTPP1 ARHGAP1 SIX5 IKZF1 MTCH2 APOC1 APOE ARL17A EFCAB13 SLC39A13 ACP2 CBLC NKPD1 F2 BCL3 MAPT BABAM2 AGBL2 BCAM MBNL1 C1QTNF4 KANSL1 NDUFS3 NDUFAF6 PTPMT1 DMPK PLEKHM1 PSMC3 FNBP4 ZNF296 SPI1 EML2 GEMIN7 STH CELF1 PTPRJ ZFP36L2 LRRC37A KBTBD4 DDB2 NR1H3 MARK4 FAM180B NPEPPS RELB DMWD ITGB3 SNRPD2 JAZF1 FBXO46 PPP1R37 TRAPPC6A MTF2 MADD WNT3 LRRC37A2

Column: mmc2.xlsx-Sheet10-Unnamed_8
Genes (93): ITGB3 FNDC3A ATG13 NPEPPS FNBP4 TRAPPC6A SPPL2C MADD RELB NSF CBLC KBTBD4 WNT3 MYBPC3 GIPR KPNB1 LRRC37A2 MARK4 APOE DMPK RAPSN SYMPK PSMC3 SLC39A13 PPP1R37 PLEKHH2 OR4S1 ARL17B ACE CCNE2 CKAP5 ACP2 PLEKHM1 BLOC1S3 TMED5 MBNL1 TBKBP1 ARHGAP27 GEMIN7 DDC STH ARHGAP1 BCAM ZFP36L2 IKZF1 CELF1 BABAM2 THADA SIX5 FIGNL1 PTPMT1 LRRC37A FBXO46 AGBL2 DMWD SPI1 FOXA3 EFCAB13 NUP160 NDUFAF6 KANSL1 NDUFS3 LRP4 CSTPP1 RBKS DDB2 BCL3 DHRS3 CCDC18 RSPH6A ARL17A C1QTNF4 APOC1 ZNF296 CRHR1 INTS8 QPCTL SNRPD2 AMBRA1 NKPD1 TP53INP1 JAZF1 PTPRJ MTF2 FAM180B F2 TOMM40 MAPT NR1H3 DR1 MRPL33 EML2 MTCH2

Column: mmc2.xlsx-Sheet12-Unnamed_11
Genes (56): LRP4 SMOX SLC20A2 CTDSPL C1QTNF4 NDUFS3 NUP160 HAVCR1 SMIM19 FKRP GIPR MYBPC3 PSMC3 CLPTM1 SAXO2 HAVCR2 NR1H3 CD33 TDRD12 STRN4 DDB2 DLEC1 ARHGAP1 SLC7A9 TRIM37 AGBL2 HIVEP3 MTCH2 CEP89 PTPRJ MTMR4 PPM1E RAD51C SKA2 RELB TEX14 CELF1 RAPSN SLC39A13 FNBP4 SPI1 PRKD2 CKAP5 ACP2 AMBRA1 DOCK10 KLHL29 TMPRSS6 TIMD4 THADA OR4S1 MADD HSF5 EML2 OR4C5 CSTPP1

Column: mmc2.xlsx-Sheet13-Table_S13_Genes_mapped_to_candidate_SNPs_shared_between_AD_and_HbA1c
Genes (73): RELB PTPMT1 DLEC1 MADD SMIM19 MED7 SPI1 DDB2 PLEKHH2 TEX14 AMBRA1 ACP2 MYBPC3 RNF43 TMPRSS6 SEPTIN4 EFL1 HAVCR1 PTPRJ SAXO2 RAD51C GIPR KBTBD4 PRKD2 APOC4 AGBL2 HAVCR2 ITK CLPTM1 SLC39A13 NUDT19 PPM1E RAPSN SUPT4H1 KLHL29 TIMD4 CD33 MTMR4 ARHGAP1 NR1H3 NDUFS3 EML2 SMOX DOCK10 OR4S1 THADA ZFP36L2 SLC20A2 STRN4 HIVEP3 CTDSPL FAAP24 CSTPP1 SKA2 LRP4 TRIM37 SLC7A9 APOC2 FNBP4 HSF5 CEP89 FKRP CKAP5 SLC1A5 DACT3 CELF1 ATG13 PSMC3 NUP160 C1QTNF4 TDRD12 FAM180B MTCH2

Column: mmc2.xlsx-Sheet13-Unnamed_1
Genes (72): AMBRA1 MYBPC3 OR4S1 ZFP36L2 SLC20A2 NUP160 MADD SAXO2 SMOX CSTPP1 CELF1 FKRP LRP4 NUDT19 THADA ITK SLC39A13 ARHGAP1 PTPMT1 NR1H3 TMPRSS6 DLEC1 TDRD12 KLHL29 RNF43 RAD51C PTPRJ HAVCR1 SUPT4H1 PRKD2 NDUFS3 KBTBD4 SMIM19 RELB MTCH2 EML2 RAPSN PPM1E HIVEP3 C1QTNF4 APOC2 SKA2 HAVCR2 SEPTIN4 APOC4 SPI1 HSF5 STRN4 CKAP5 AGBL2 DOCK10 GIPR TIMD4 DDB2 TRIM37 CEP89 SLC1A5 DACT3 MTMR4 SLC7A9 ATG13 FAAP24 CD33 CLPTM1 MED7 PLEKHH2 FNBP4 CTDSPL ACP2 TEX14 FAM180B PSMC3

Column: mmc2.xlsx-Sheet13-Unnamed_8
Genes (73): ITK MADD RAD51C OR4S1 THADA NDUFS3 MYBPC3 HIVEP3 GIPR AGBL2 CTDSPL RNF43 SLC39A13 STRN4 SUPT4H1 PLEKHH2 SMIM19 MED7 ACP2 CEP89 TIMD4 SEPTIN4 SPI1 PTPRJ CELF1 ATG13 SMOX SLC7A9 ARHGAP1 DDB2 CD33 DACT3 APOC2 NUP160 PTPMT1 TEX14 MTMR4 NR1H3 SAXO2 SKA2 RELB SLC20A2 LRP4 KBTBD4 FNDC3A PRKD2 C1QTNF4 TDRD12 PSMC3 SLC1A5 DOCK10 HSF5 RAPSN HAVCR2 TRIM37 CKAP5 CLPTM1 FAM180B FNBP4 DLEC1 NUDT19 AMBRA1 APOC4 FKRP ZFP36L2 KLHL29 MTCH2 CSTPP1 PPM1E EML2 HAVCR1 TMPRSS6 FAAP24

Column: mmc2.xlsx-Sheet15-Unnamed_12
Genes (255): TMEM219 PTPRA APOC1 AKT3 PHOSPHO1 FOXA3 BACE1 PCED1A MAPK8IP1 PPP4C AAAS ERC2 TOP6BL CCNB2 SDF2L1 SLC61A1 NDUFAF7 CASP9 YPEL3 ESPNL KNOP1 ZNF19 ADAMTS4 GNGT2 TASOR NR3C2 SNX13 UBE2F OR4A47 CD33 SNRPD2 PPME1 FBXO46 TNIP1 RAB27A DDI2 GPR139 USP50 ARHGAP10 HIVEP3 PITPNM2 OPTC NYAP1 MINDY2 TLCD3B CLASRP SLC39A13 SSBP4 SLC43A2 PC CLU EARS2 TRPM7 OR4B1 ALDOA EP300 INPP5K HNRNPUL1 KMT5A MYBPC3 KLHDC9 MTCH2 DMPK NECTIN2 CEBPZ TAOK2 DACT3 OR4C5 KDM2A ITGBL1 RBM4B TSPOAP1 ELL VPS35L ADAM10 BROX NDUFS3 NR1H3 CYP27B1 UCP3 ACE VAC14 SLC25A17 MIA3 GDPD3 TSPAN31 PFDN5 NUP160 MRPL11 LIPC GNRH2 RANGAP1 ABCA1 CLIP1 ITGAX SBNO1 PSMC3 SNRPC ARHGEF3 CSTPP1 RNF111 SPTBN2 APOE TOMM40 QPCTL BCL3 RPS27L MPHOSPH9 TRIM64C USP8 EML2 TOP1MT FGF14 ZNF696 ZFP41 PGM2L1 GLI4 MYPOP ZCWPW1 TSFM PFDN2 SEMA4D L3MBTL2 C11orf86 COL18A1 MXD4 UFC1 PLEKHM2 DNAJC16 STRN4 MARK4 AGFG2 DGKQ MYCL LILRB2 AIDA DAGLB RIC8B CTDSP2 IGSF23 CHADL SSH3 DMWD AGBL2 TMEM106B TSC22D2 MTSS2 ZC3H7B OR4X2 AKT1 P4HA3 LRRC43 RHPN1 RNF214 GPRC5B TRIM49B NIT1 CCS GGA2 PEPD GPR27 FKRP ESPL1 TBX6 AGAP2 GRK4 SCARB1 BLTP3A MBNL1 AFF1 SPI1 CDK2AP1 FAM177B OR4S1 SPPL2A TRPS1 EIF4E3 INO80E DEDD OR4X1 TRIM51G HS6ST1 RAPSN RAB3IL1 PALB2 APH1B ZNF652 RAC1 GABRB1 MFSD2A ARHGAP15 NDUFAB1 AVIL CCDC66 LILRB5 CRY2 OR4C3 RSL24D1 PITPNA QPCT PPIL2 SLC75A1 B3GNT4 TRIT1 UBASH3B FAM220A SP7 ABCB9 COG7 RELB IQCK VPS37B DDB2 ATP2B4 METTL1 PILRA POLN GIPR C1QTNF4 ABI3 ZNF648 PPOX RSPH6A ACP2 ALDH1A2 BCAM CEACAM20 C2CD3 UBFD1 FAM180B HCAR1 DOC2A FOLH1 CELA2B PTPRJ CLPTM1 MYG1 MYO1C LRCH4 PRKD2 ILRUN AXL ITGAM PRKD3 MAPK10 PROK2 CBLC MTRFR FNBP4 CELF1 SYMPK ZNF296 MADD VPS16 CDK4

Column: mmc2.xlsx-Sheet16-Table_S16_Genes_mapped_to_candidate_SNPs_shared_between_AD_and_HDL-C
Genes (332): GRK4 MEIOSIN ARL6IP4 VAC14 GPRC5B TSPOAP1 RBM4B SCNN1B CD33 HCAR3 AKT3 NR1H3 VPS16 BLTP3A TASOR APOE MAPK10 TRAPPC6A KDM2A CELA2B MAPK8IP1 ADAMTS4 SNRPC APOA4 APOC4 TRPM7 RAPSN PGM2L1 ZBTB42 HCAR2 OR4B1 PHOSPHO1 BEST1 GABRB1 ZNF652 GGA2 FBXO24 AKT1 DMWD RBM14-RBM4 PC OR4S1 SSBP4 MARK4 PPOX RELB B4GALT3 ARHGAP10 KLHDC9 PILRA ZCWPW1 IGSF23 PPP1R37 IQCK EEF1AKMT3 QPCT CSTPP1 ZFYVE28 PCED1A HS6ST1 PILRB CHADL PLEKHM2 GPR27 RSL24D1 ACP2 ITGBL1 TMEM106B MRPL11 ABCB9 RAB8B BACE1 CEBPZOS PACSIN3 MYG1 AGMAT DEDD SIGLEC5 NKPD1 P4HA3 SULT6B1 OR4C5 CDK4 KNOP1 ALDOA MINDY2 MAPK3 MTCH2 RPS27L ESPNL SLC19A1 SBNO1 NECTIN2 PHB1 ADD1 USP50 TSFM NUP160 GLI4 RHPN1 KDELR2 AGAP2 MARCHF9 CEP164 FOXA3 SLC25A17 FNBP4 ST13 C11orf86 PVR DAGLB IRF2BP1 RANGAP1 ZC3H7B OS9 AFF1 ABI3 CTDSP2 ANKRD13D PPME1 ARHGEF3 NDUFAF7 DACT3 SPTBN2 MADD NDUFS3 BROX TLCD3B CASP9 PTPMT1 BLOC1S3 PRKD2 ITGAX TAT BCL3 CLASRP NDUFAB1 CEACAM19 ACMSD DMPK VPS33A TAOK2 BCAM HCAR1 OGFOD2 CEACAM16 MYO1C RAB3IL1 ALDH1A2 CRY2 ZDHHC24 PTPRJ CDK2AP1 METTL1 TMEM219 HIRIP3 DGKQ MIA3 SPI1 APOC1 PPP4C INPP5K SLC43A2 TOP1MT C1QTNF4 TSPAN31 ILRUN SP7 AIDA POLN CELF1 OR4C3 SLC75A1 MYBPC3 EARS2 APOC2 DDI2 SPPL2A TSC22D2 LACTB SYMPK VPS37B PCSK7 AGBL2 COG7 FAM177B SLC26A1 MTRFR CCS NECTIN4 GEMIN7 DCTN5 USP8 VPS35L RSPH6A FIMP1 SLC35C1 BBS1 SDF2L1 TOMM40 EIF4E3 SLC1A5 STRN4 MTSS2 MPHOSPH9 RFX4 RNF214 SEMA4D UBASH3B CLU UBE2F RILPL2 TSC22D4 L3MBTL2 PITPNM2 SCARB1 GIPR ZNF19 MRPS26 SCLY SNRPD2 RNF111 TRPS1 ZNF180 MYPOP PFDN2 GDPD3 USP21 TBX6 AVIL PCOLCE TRIM49B MFSD2A YPEL3 CCDC116 NOP14 PALB2 SLC61A1 OR4X2 MXD4 EP300 CLIP1 NYAP1 UCP3 HIVEP3 GNGT2 CBLC FKRP SLTM ADAM10 OR4X1 RPS9 APH1B ACE DDB2 ESPL1 SIX5 TOP6BL EML2 KMT5A GNRH2 IDUA TNIP1 C4orf36 DOC2A CYP27B1 PROK2 FOLH1 TMEM175 C2CD3 NR3C2 PELI3 OR4A47 LILRA5 DIABLO PRKD3 PFDN5 SIGLEC14 PITPNA AGFG2 RIC8B ARHGAP15 KBTBD4 TRIM64C RAB27A ELL SLC39A13 PTPRA ZNF296 FGF14 UFC1 ITGAM HAUS3 COL18A1 NIT1 B3GNT4 ZNF696 PTPN13 SNX13 MBNL1 FAM180B PSMC3 LRCH4 DNAJC16 CCDC66 QPCTL INO80E AAAS LIPC CEBPZ AXL FAM220A LILRB2 CCNB2 PPIL2 MYCL LILRB5 SSH3 ABCA1 UBFD1 RBM14 CLPTM1 NANOS2 RAC1 ISYNA1 HNRNPUL1 ZFP41 LRRC43 FBXO46 TRIT1 SAP25 RBM4

Column: mmc2.xlsx-Sheet16-Unnamed_1
Genes (333): OR4C3 PITPNM2 PTPN13 LILRB2 ZNF19 APOE CCDC116 TRAPPC6A KBTBD4 CASP9 TSPAN31 ILRUN USP21 QPCT ADD1 NDUFAF7 RANGAP1 CLASRP MRPL11 DAGLB PRKD2 GLI4 RPS27L RILPL2 SP7 AGBL2 OR4X2 GNGT2 MPHOSPH9 NOP14 ABCA1 VPS16 OS9 TSC22D2 MYBPC3 SIGLEC14 EARS2 SBNO1 PILRB AIDA HCAR3 SCNN1B ZNF296 BCAM SULT6B1 SCLY DDI2 TMEM106B TASOR CEACAM19 PCSK7 FIMP1 VAC14 NIT1 SPPL2A SLC61A1 DNAJC16 LILRA5 SLC25A17 IQCK ITGAX ARHGEF3 UBFD1 SCARB1 KNOP1 FBXO46 ACMSD FOXA3 COL18A1 OR4S1 SEMA4D POLN PPME1 ZNF696 PPP4C PTPRJ OR4X1 SSH3 OR4B1 BCL3 GDPD3 TOP6BL SLC1A5 ABCB9 GEMIN7 SNRPC ZBTB42 KMT5A ELL ZDHHC24 EEF1AKMT3 IDUA TAT NECTIN2 LRCH4 GRK4 AGFG2 MRPS26 RAPSN HCAR1 GGA2 AFF1 SIGLEC5 APOC2 FAM180B SLC39A13 SLTM CCDC66 MTSS2 PVR AKT3 SLC19A1 C2CD3 MYCL MAPK3 CLU CEACAM16 MARCHF9 SLC35C1 TLCD3B DGKQ MFSD2A ANKRD13D CLIP1 PGM2L1 MADD MTRFR FKRP GNRH2 CELA2B RAB3IL1 PPIL2 QPCTL SIX5 PFDN5 FBXO24 NANOS2 MYG1 RSL24D1 CD33 HS6ST1 CEBPZOS MYO1C SNRPD2 AVIL L3MBTL2 MAPK8IP1 VPS35L PRKD3 NYAP1 BEST1 ARL6IP4 TRPS1 TSPOAP1 ST13 SDF2L1 VPS37B TMEM175 DOC2A GPR27 RAB27A CRY2 LILRB5 UFC1 CELF1 RFX4 APOC1 NDUFAB1 APOC4 DIABLO HIVEP3 LILRA3 FGF14 RBM14-RBM4 COG7 ITGBL1 CEBPZ FAM220A AGMAT RNF214 PROK2 ESPL1 RAC1 KLHDC9 METTL1 SPI1 SPTBN2 EIF4E3 MIA3 HAUS3 DMPK EXOC3L2 CYP27B1 P4HA3 USP8 TRIM49B DMWD HNRNPUL1 CSTPP1 GABRB1 PLEKHM2 NUP160 PPOX ZNF180 APH1B UBASH3B BBS1 CDK4 BLOC1S3 USP50 OR4C5 TSC22D4 BROX SAP25 NDUFS3 RHPN1 MYPOP KDELR2 PSMC3 EP300 PCED1A PHB1 AKT1 CTDSP2 PCOLCE PC PELI3 RPS9 MTCH2 LIPC OGFOD2 TAOK2 TBX6 AXL PFDN2 UCP3 MBNL1 TOMM40 OR4A47 B3GNT4 ARHGAP15 NKPD1 MARK4 STRN4 B4GALT3 TRIM64C ARHGAP10 GPRC5B LACTB ALDH1A2 ZCWPW1 FOLH1 INO80E TOP1MT AAAS ISYNA1 IGSF23 PTPRA ESPNL CCS C4orf36 PACSIN3 PTPMT1 ADAM10 YPEL3 MAPK10 IRF2BP1 GIPR CHADL RBM14 EML2 SLC26A1 RSPH6A ZNF652 BACE1 CEP164 PITPNA RBM4B NECTIN4 NR1H3 TSFM ADAMTS4 ABI3 KDM2A FNBP4 HCAR2 TRIT1 ITGAM ZC3H7B MXD4 UBE2F PALB2 CCNB2 PHOSPHO1 PILRA LRRC43 DCTN5 PPP1R37 SLC75A1 BLTP3A ACP2 RAB8B ZFP41 RBM4 SYMPK APOA4 C11orf86 HIRIP3 CBLC RIC8B FAM177B DACT3 SNX13 SLC43A2 C1QTNF4 INPP5K TRPM7 DEDD TNIP1 ZFYVE28 TMEM219 MINDY2 ALDOA RNF111 DDB2 VPS33A AGAP2 CDK2AP1 RELB SSBP4 ACE CLPTM1 NR3C2
